Paper: PMC12666608
Source: Rummagene, which extracts columns of genes from supplementary tables. Genes are given as human symbols even where the study used another organism, and not in the table's order.

Column: JGH-40-2913.nxml-TABLE_1-Variable
Genes (5): SLC7A11, DHODH, GCH1, GPX4, ACSL4
